Paper: PMC4588561 (part 4 of 4)
Gene lists read by software from the paper's tables and supplementary files (Rummagene). Names were converted to human gene symbols, whatever the organism studied; row order is not kept.

Column: srep14736-s2.xls-PERU10-kss_id
Caption: Supplementary Table 3
Genes (52): ALK ATM BRDT BUB1B CDK11A CDKL1 COQ8B DAPK1 EIF2AK3 FLT3 GRK4 GUCY2C HIPK3 IRAK3 KDR LIMK2 LMTK2 LTK MAP2K3 MAP3K20 MAP3K21 MAP3K4 MAP3K7 MARK3 MAST2 MERTK MST1R MYLK MYLK3 MYLK4 MYO3A MYO3B NEK10 NEK11 NEK2 NEK9 OSR1 PLK4 ROCK2 ROS1 RPS6KA1 RPS6KC1 SCYL3 SMG1 STK17A STYK1 TAF1 TBCK TEK TEX14 ULK4 VRK2

Column: srep14736-s2.xls-PERU12-14-gene_symbol
Caption: Supplementary Table 3
Genes (82): ALK ALPK2 ATM ATR AURKA AXL BMP2K BRCA1 BRCA2 BRDT BUB1B CCNE1 CDKL1 CSNK1A1L DAPK1 DGKG DSTYK EEF2K EIF2AK3 EIF2AK4 EPHA1 EPHA6 FLT3 FRK GRK4 GUCY2F HAUS3 IDH1 IKBKE IRAK2 IRAK3 KDR LMTK2 LRRK2 MAP2K3 MAP3K14 MAP3K15 MAP3K4 MARK2 MARK3 MAST2 MERTK MST1R MYLK MYLK4 MYO3A MYO3B NEK11 NEK3 NEK4 NRK NUAK1 OBSCN PAK5 PEAK1 PIK3R1 PIK3R3 PIKFYVE PRKACG PRKCA PRKD2 PSKH2 RIOK2 ROR1 ROS1 RPS6KA2 SBK2 SCYL3 STK17A STK31 STYK1 TAOK3 TBCK TEK TNK1 TP53 TRIM33 TTN TXK ULK4 VRK2 WNK1

Column: srep14736-s2.xls-PERU12-14-kss_id
Caption: Supplementary Table 3
Genes (53): ALK ATM ATR AXL BMP2K BRDT BUB1B CDKL1 DAPK1 EIF2AK3 EIF2AK4 FLT3 FRK GRK4 GUCY2F IRAK2 IRAK3 KDR LMTK2 LRRK2 MAP2K3 MAP3K21 MAP3K4 MAP3K7 MARK2 MARK3 MAST2 MERTK MST1R MYLK MYLK4 MYO3A MYO3B NEK11 NEK3 NEK4 PAK5 PKD2 PRKACG PSKH2 RIOK2 ROR1 ROS1 RPS6KA1 SCYL3 STK17A STYK1 TBCK TEK TNK1 TXK ULK4 VRK2

Column: srep14736-s2.xls-PERU13-15-gene_symbol
Caption: Supplementary Table 3
Genes (86): ALK ALPK1 ALPK2 APC ATM ATR AURKA BMPR1A BRCA1 BRCA2 BRDT BUB1B CDC6 CDK11A CDK11B CDKL1 CSNK1A1L DAPK1 DGKG DSTYK EEF2K EIF2AK3 EIF2AK4 EPHA1 EPHA6 EPHA7 ERN2 FGFR4 FLT3 FRK GRK4 GUCY2C GUCY2F IKBKE IRAK3 IRAK4 IRS4 JAK1 LRRK2 MAP3K15 MAP3K19 MAP3K4 MARK3 MAST2 MERTK MYLK MYLK3 MYLK4 MYO3A MYO3B NEK10 NEK11 NEK2 NEK4 NEK9 OBSCN PASK PBK PIK3CA PIK3R1 PIK3R3 PIK3R4 PIKFYVE PLK4 PRKCE PSKH2 RNASEL ROCK2 RPS6KA2 SCYL3 STK17A STK36 STYK1 TAF1 TAOK3 TBCK TEK TEX14 TRIB3 TRIM33 TRPM7 TSSK2 TTN ULK4 WNK1 WNK4

Column: srep14736-s2.xls-PERU13-15-kss_id
Caption: Supplementary Table 3
Genes (53): ALK ATM ATR BMPR1A BRDT BUB1B CDK11A CDKL1 DAPK1 EIF2AK3 EIF2AK4 FGFR4 FLT3 FRK GRK4 GUCY2C GUCY2F IRAK3 IRAK4 JAK1 LRRK2 MAP3K4 MAP3K7 MAP3K8 MARK3 MAST2 MERTK MYLK MYLK3 MYLK4 MYO3A MYO3B NEK10 NEK11 NEK2 NEK4 NEK9 PASK PBK PIK3R4 PLK4 PSKH2 ROCK2 RPS6KA1 SCYL3 STK17A STYK1 TAF1 TBCK TEK TEX14 TSSK2 ULK4

Column: srep14736-s2.xls-PERU49-gene_symbol
Caption: Supplementary Table 3
Genes (97): AAK1 ALK ALPK2 ALPK3 ANKK1 APC ATM AURKA AXL BMP2K BMPR1A BRCA2 BRDT CDC42BPA CDK11A CDK11B CDKL1 CSNK1A1L DAPK1 DGKG DGKH DSTYK EEF2K EIF2AK3 EPHA1 ERBB2 ESR2 FGFR4 FLT3 FRK GUCY2C GUCY2F HAUS3 IRAK2 IRAK3 IRS4 ITPKB LMTK2 LRRK2 MAP2K3 MAP3K14 MAP3K15 MAP3K19 MAP3K20 MAP3K4 MARK3 MAST2 MERTK MLH1 MST1R MYLK MYLK4 MYO3A MYO3B NEK10 NEK11 NEK4 NEK9 NF1 NUAK1 OBSCN PALB2 PDGFRA PIK3CG PIK3R1 PIK3R3 PIK3R4 PIKFYVE PINK1 PLK3 PLK4 PRKCA PRKCQ PRKG1 PXK ROCK2 ROS1 RPS6KA2 RPS6KL1 SCYL3 SLK STK17A STK31 STK36 STKLD1 STYK1 TAOK3 TBCK TEK TNK1 TP53 TRIM33 TTN TXK ULK3 ULK4 WNK1

Column: srep14736-s2.xls-PERU49-kss_id
Caption: Supplementary Table 3
Genes (58): AAK1 ALK ATM AXL BMP2K BMPR1A BRDT CDK11A CDKL1 DAPK1 EIF2AK3 FGFR4 FLT3 FRK GUCY2C GUCY2F IRAK2 IRAK3 LMTK2 LRRK2 MAP2K3 MAP3K20 MAP3K21 MAP3K4 MAP3K7 MAP3K8 MARK3 MAST2 MERTK MST1R MYLK MYLK4 MYO3A MYO3B NEK10 NEK11 NEK4 NEK9 PIK3R4 PINK1 PLK3 PLK4 PRKG1 ROCK2 ROS1 RPS6KA1 RPS6KL1 SCYL3 SLK STK17A STKLD1 STYK1 TBCK TEK TNK1 TXK ULK3 ULK4

Column: srep14736-s2.xls-PERU61-gene_symbol
Caption: Supplementary Table 3
Genes (88): ALK ALPK2 APC ATM AURKA BMP2K BRCA2 BRDT CDK11A CDK11B CDKL1 CILK1 CSNK1A1L DAPK1 DGKG DSTYK EIF2AK1 EIF2AK3 EIF2AK4 EPHA1 EPHA10 EPHA2 ERN2 FGFR4 FLT3 FRK GRK4 GRK5 GUCY2D GUCY2F HIPK4 IPMK IRS4 KDR LRRK2 MAP2K3 MAP3K1 MAP3K14 MAP3K15 MAP3K4 MAP4K5 MARK3 MAST2 MERTK MLH1 MYLK MYLK3 MYLK4 MYO3A MYO3B NEK11 NEK9 NUAK1 PAK5 PASK PBK PIK3CA PIK3R1 PIK3R3 PIKFYVE PINK1 PIP5K1B PLK4 PRAG1 PRKCA PRKD2 PXK RIOK2 ROCK2 ROR2 RPS6KA2 RPS6KC1 SCYL2 SGK1 SLK SMG1 STK17A STK31 STYK1 TAOK3 TBCK TEK TNK1 TRIM33 TSSK2 TTN ULK4 WNK1

Column: srep14736-s2.xls-PERU61-kss_id
Caption: Supplementary Table 3
Genes (58): ALK ATM BMP2K BRDT CDK11A CDKL1 CILK1 DAPK1 EIF2AK1 EIF2AK3 EIF2AK4 FGFR4 FLT3 FRK GRK4 GRK5 GUCY2D GUCY2F KDR LRRK2 MAP2K3 MAP3K1 MAP3K21 MAP3K4 MAP3K7 MAP4K5 MARK3 MAST2 MERTK MYLK MYLK3 MYLK4 MYO3A MYO3B NEK11 NEK9 PAK5 PASK PBK PINK1 PKD2 PLK4 RIOK2 ROCK2 ROR2 RPS6KA1 RPS6KC1 SCYL2 SGK1 SLK SMG1 STK17A STYK1 TBCK TEK TNK1 TSSK2 ULK4

Column: srep14736-s2.xls-315-gene_symbol
Caption: Supplementary Table 3
Genes (99): ABL2 ALK ALPK2 ANKK1 APC ATM ATR AURKB AXL BMPR2 BRCA1 BRCA2 BRDT CAMK1G CDC42BPA CDK11A CDK11B CHUK COL1A1 COQ8B DAPK1 DGKG EEF2K EIF2AK3 EIF2AK4 EPHA1 EPHA5 ERBB2 ERN2 FGFR4 FLT3 FRK GRK4 GUCY2C GUCY2F HASPIN HCK IPPK IRAK1 ITPKB ITPKC LMTK2 MAP2K3 MAP3K1 MAP3K14 MAP3K15 MAP3K4 MAP4K5 MAPK4 MARK3 MAST2 MAST4 MERTK MINK1 MLH1 MST1R MYLK MYLK3 MYO3B NEK11 OBSCN OXSR1 PEAK1 PIK3C2A PIK3C2G PIK3R2 PIKFYVE PINK1 PLK4 PRKCQ PRKD2 PRKD3 RIOK2 ROCK2 ROR2 ROS1 RPS6KA2 SBK2 SCYL3 SGK2 SMG1 STK17A STK31 STYK1 TAF1L TAOK3 TBCK TEK TESK2 TEX14 TNK1 TP53 TRIM33 TTN TYRO3 ULK1 ULK3 ULK4 WNK1

Column: srep14736-s2.xls-315-kss_id
Caption: Supplementary Table 3
Genes (61): ALK ATM ATR AURKB AXL BMPR2 BRDT CDK11A COQ8B DAPK1 EIF2AK3 EIF2AK4 FGFR4 FLT3 FRK GRK4 GUCY2C GUCY2F HCK IRAK1 LMTK2 MAP2K3 MAP3K1 MAP3K21 MAP3K4 MAP3K7 MAP4K5 MARK3 MAST2 MAST4 MERTK MINK1 MST1R MYLK MYLK3 MYO3B NEK11 OSR1 PINK1 PKD2 PLK4 RIOK2 ROCK2 ROR2 ROS1 RPS6KA1 SCYL3 SGK2 SMG1 STK17A STYK1 TAF1L TBCK TEK TESK2 TEX14 TNK1 TYRO3 ULK1 ULK3 ULK4

Column: srep14736-s2.xls-331-gene_symbol
Caption: Supplementary Table 3
Genes (107): ALK ALPK2 ALPK3 ANKK1 APC ATM ATR AURKA AURKB AXL BRCA1 BRCA2 BRDT CAMK1G CAMKK1 CASK CCND3 CDC42BPA CDC42BPG CDK11A CDK11B CHUK COQ8B DAPK1 DGKG DSTYK EEF2K EGFR EIF2AK3 EIF2AK4 EPHA1 EPHA10 EPHA8 ERN2 FGFR4 GUCY2C GUCY2F HIPK4 IDH1 INPP4A IRAK2 IRAK3 ITPKB KDR LRRK2 MAP2K3 MAP3K1 MAP3K14 MAP3K15 MAP3K20 MAP3K4 MAP3K6 MARK3 MAST2 MAST4 MERTK MST1R MYLK MYLK3 MYO3A MYO3B NEK1 NEK11 NEK2 NEK4 NUAK1 OBSCN PASK PDGFRB PEAK1 PIK3C2B PIK3C2G PIK3R1 PIK3R3 PIKFYVE PLK3 PLK4 PRAG1 PRKACG PRKCA PRKD2 PRKDC RIOK2 ROCK2 ROR1 ROR2 ROS1 RPS6KA2 RPS6KL1 SCYL2 SLK STK17A STK31 STK36 STKLD1 TBCK TEK TEX14 TNK1 TRIM33 TTN TXK TYRO3 ULK1 ULK4 VRK2 WNK1

Column: srep14736-s2.xls-331-kss_id
Caption: Supplementary Table 3
Genes (66): ALK ATM ATR AURKB AXL BRDT CASK CDC42BPG CDK11A COQ8B DAPK1 EGFR EIF2AK3 EIF2AK4 FGFR4 GUCY2C GUCY2F IRAK2 IRAK3 KDR LRRK2 MAP2K3 MAP3K1 MAP3K20 MAP3K4 MAP3K6 MAP3K7 MARK3 MAST2 MAST4 MERTK MST1R MYLK MYLK3 MYO3A MYO3B NEK1 NEK11 NEK2 NEK4 PASK PKD2 PLK3 PLK4 PRKACG PRKDC RIOK2 ROCK2 ROR1 ROR2 ROS1 RPS6KA1 RPS6KL1 SCYL2 SLK STK17A STKLD1 TBCK TEK TEX14 TNK1 TXK TYRO3 ULK1 ULK4 VRK2

Column: srep14736-s2.xls-332-gene_symbol
Caption: Supplementary Table 3
Genes (119): ACVR1C ALK ALPK1 ALPK2 ANKK1 APC ATM ATR AURKA AURKB AXL BMPR1A BRCA1 BRCA2 BRD3 BRDT BUB1B CCND3 CDC42BPA CDC42BPG CDK11A CDK11B CDKL1 CDKL5 CHEK1 COL1A1 COQ8B DAPK1 DGKG DSTYK DYRK2 EEF2K EIF2AK3 EIF2AK4 EPHA1 EPHA3 ERBB2 FGFR4 FLT3 GRK4 GUCY2C GUCY2F HASPIN IPPK IRAK1 IRAK2 IRAK3 IRS4 ITPKB KALRN KDR LIMK2 LMTK2 LRRK2 MAK MAP2K3 MAP3K1 MAP3K14 MAP3K15 MAP3K20 MAP3K4 MAPK15 MARK3 MAST4 MINK1 MST1R MUSK MYLK MYLK3 MYO3A MYO3B NEK1 NEK10 NEK11 NEK4 OBSCN PALB2 PASK PI4K2A PIK3C2G PIK3R3 PIKFYVE PKN1 PLK4 PRAG1 PRKACG PRKCA PRKD2 PSKH2 RIPK4 ROCK2 ROR1 ROS1 RPS6KA2 RPS6KA6 SBK2 SCYL3 SNRK SPEG SRM STK17A STK31 STK36 STYK1 TAOK1 TBCK TEK TEX14 TLK1 TNK1 TP53 TP53RK TRIM33 TRPM6 TTN ULK1 ULK4 USP28 WNK1

Column: srep14736-s2.xls-332-kss_id
Caption: Supplementary Table 3
Genes (75): ACVR1C ALK ATM ATR AURKB AXL BMPR1A BRD3 BRDT BUB1B CDC42BPG CDK11A CDKL1 CDKL5 CHEK1 COQ8B DAPK1 DYRK2 EIF2AK3 EIF2AK4 FGFR4 FLT3 GRK4 GUCY2C GUCY2F IRAK1 IRAK2 IRAK3 KDR LIMK2 LMTK2 LRRK2 MAK MAP2K3 MAP3K1 MAP3K20 MAP3K4 MAP3K7 MARK3 MAST4 MINK1 MST1R MUSK MYLK MYLK3 MYO3A MYO3B NEK1 NEK10 NEK11 NEK4 PASK PKD2 PKN1 PLK4 PRKACG PSKH2 RIPK4 ROCK2 ROR1 ROS1 RPS6KA1 RPS6KA6 SCYL3 SNRK SPEG STK17A STYK1 TBCK TEK TEX14 TLK1 TNK1 ULK1 ULK4

Column: srep14736-s2.xls-386-gene_symbol
Caption: Supplementary Table 3
Genes (103): ADCK5 ALK ALPK1 ALPK2 ALPK3 ANKK1 APC ATM AURKA AURKB AXL BRCA2 BRDT BUB1B CCND3 CDC42BPG CDKL1 CERK CSNK1A1L DAPK1 DGKG DSTYK DYRK4 EEF2K EIF2AK3 EIF2AK4 EPHA1 EPHA10 ERBB2 FGFR4 FLT3 FRK GRK4 GRK7 GUCY2C GUCY2F HAUS3 IRAK1 IRAK3 ITPKB LRRK2 LTK MAP2K3 MAP3K1 MAP3K14 MAP3K4 MAP3K6 MARK1 MARK3 MAST2 MAST4 MERTK MET MST1R MYLK MYO3A MYO3B NEK1 NEK4 NEK9 NTRK1 NUAK1 OBSCN PAK5 PALB2 PEAK1 PIK3R1 PIK3R3 PIKFYVE PKDCC PLK1 PLK4 PRKCA PRKD2 PSKH2 PTK2B PXK RIPK3 RNASEL ROCK2 ROR1 ROR2 RPS6KA2 RPS6KL1 STK17A STK31 STK36 STK4 STKLD1 TAOK3 TBCK TEK TEX14 TNK1 TNK2 TP53 TRIM33 TSSK2 TTN ULK2 ULK3 ULK4 WNK1

Column: srep14736-s2.xls-386-kss_id
Caption: Supplementary Table 3
Genes (65): ADCK5 ALK ATM AURKB AXL BRDT BUB1B CDC42BPG CDKL1 DAPK1 DYRK4 EIF2AK3 EIF2AK4 FGFR4 FLT3 FRK GRK4 GUCY2C GUCY2F IRAK1 IRAK3 LRRK2 LTK MAP2K3 MAP3K1 MAP3K4 MAP3K6 MARK1 MARK3 MAST2 MAST4 MERTK MET MST1 MST1R MYLK MYO3A MYO3B NEK1 NEK4 NEK9 NTRK1 PAK5 PKD2 PLK1 PLK4 PSKH2 PTK2B RIPK3 ROCK2 ROR1 ROR2 RPS6KA1 RPS6KL1 STK17A STKLD1 TBCK TEK TEX14 TNK1 TNK2 TSSK2 ULK2 ULK3 ULK4

Column: srep14736-s2.xls-395-gene_symbol
Caption: Supplementary Table 3
Genes (99): ADCK5 ALK ALPK1 ALPK2 ANKK1 APC ATM ATR AURKA AURKB AXL BRCA2 BRDT BUB1B CCND3 CDC42BPA CDK11A CDK11B COQ8B CSNK1A1L DCLK3 DGKG DSTYK EEF2K EIF2AK1 EIF2AK3 EIF2AK4 EPHA1 EPHA10 ERBB2 ERBB3 FGFR4 FRK GUCY2C GUCY2F INPP4A IRAK1 IRAK3 ITPKB LMTK2 MAP3K1 MAP3K14 MAP3K15 MAP3K20 MAP3K4 MAP3K6 MARK3 MAST2 MAST3 MAST4 MERTK MET MST1R MYLK MYLK3 MYO3A MYO3B NEK10 NEK11 NEK9 NUAK1 OBSCN PIK3C2A PIK3R2 PIK3R3 PIKFYVE PIP4K2A PKN1 PLK4 PRKCA PRKCQ PRKD2 PTK2B RNASEL ROR2 RPS6KA2 SBK2 SCYL3 SLK SNRK SPEG STK17A STK31 STK36 STYK1 TAOK3 TBCK TEK TEX14 TNK1 TP53 TRIM33 TTN TXK TYK2 ULK3 ULK4 WNK1 WNK2

Column: srep14736-s2.xls-395-kss_id
Caption: Supplementary Table 3
Genes (61): ADCK5 ALK ATM ATR AURKB AXL BRDT BUB1B CDK11A COQ8B DCLK3 EIF2AK1 EIF2AK3 EIF2AK4 FGFR4 FRK GUCY2C GUCY2F IRAK1 IRAK3 LMTK2 MAP3K1 MAP3K20 MAP3K4 MAP3K6 MAP3K7 MARK3 MAST2 MAST3 MAST4 MERTK MET MOK MST1R MYLK MYLK3 MYO3A MYO3B NEK10 NEK11 NEK9 PKD2 PKN1 PLK4 PTK2B ROR2 RPS6KA1 SCYL3 SLK SNRK SPEG STK17A STYK1 TBCK TEK TEX14 TNK1 TXK TYK2 ULK3 ULK4

Column: srep14736-s2.xls-417-gene_symbol
Caption: Supplementary Table 3
Genes (116): ALK ALPK1 ALPK2 ANKK1 APC ATM ATR AURKA AURKB AXL BRCA2 BRDT BUB1B CAMK1G CDC42BPA CDK11A CDK11B CDKL1 CDKL2 CHUK CILK1 COQ8B CSNK1A1L DAPK1 DDR1 DGKG DSTYK EEF2K EIF2AK3 EIF2AK4 EPHA1 ERBB2 FGFR2 FGFR4 FLT1 FLT3 FLT4 FRK GRK4 GRK5 GUCY2F IKBKE IRAK1 IRAK2 IRAK3 IRS4 ITPKB KSR1 LRRK1 LRRK2 MAK MAP2K3 MAP3K1 MAP3K14 MAP3K15 MAP4K5 MAPK4 MARK3 MAST2 MAST3 MAST4 MINK1 MST1R MYLK MYLK3 MYO3A MYO3B NEK10 NEK11 NEK2 NEK4 NEK9 NPR1 OBSCN PAK5 PASK PBK PDGFRA PEAK1 PIK3C2A PIK3C2G PIK3R1 PIK3R3 PIKFYVE PLK4 POMK PRAG1 PRKACG PRKD2 RIOK2 RNASEL ROCK2 ROR2 RPS6KA2 RPS6KL1 SBK2 SLK STK17A STK31 STYK1 TAF1 TAOK2 TBCK TEK TERT TNK1 TP53 TRIM33 TTBK2 TTN ULK1 ULK3 ULK4 VRK2 WNK1 WNK4

Column: srep14736-s2.xls-417-kss_id
Caption: Supplementary Table 3
Genes (77): ALK ATM ATR AURKB AXL BRDT BUB1B CDK11A CDKL1 CDKL2 CILK1 COQ8B DAPK1 DDR1 EIF2AK3 EIF2AK4 FGFR2 FGFR4 FLT1 FLT3 FLT4 FRK GRK4 GRK5 GUCY2F IRAK1 IRAK2 IRAK3 KSR1 LRRK1 LRRK2 MAK MAP2K3 MAP3K1 MAP3K7 MAP4K5 MARK3 MAST2 MAST3 MAST4 MINK1 MOK MST1R MYLK MYLK3 MYO3A MYO3B NEK10 NEK11 NEK2 NEK4 NEK9 NPR1 PAK5 PASK PBK PKD2 PLK4 PRKACG RIOK2 ROCK2 ROR2 RPS6KA1 RPS6KL1 SLK STK17A STYK1 TAF1 TAOK2 TBCK TEK TNK1 TTBK2 ULK1 ULK3 ULK4 VRK2

Column: srep14736-s2.xls-423-gene_symbol
Caption: Supplementary Table 3
Genes (129): ADCK5 ALK ALPK1 ALPK2 ALPK3 ANKK1 APC ATM ATR AURKA AURKB AXL BLK BRCA1 BRCA2 BRDT BUB1B CAMKK2 CCND3 CDC42BPA CDC6 CDK10 CDK11A CDK11B CDKL1 CDKL4 CHEK1 CHUK CILK1 CIT COL1A1 COQ8B DAPK1 DGKG DSTYK EEF2K EIF2AK1 EIF2AK3 EIF2AK4 EPHA1 EPHA10 EPHA4 ERN2 FGFR4 GRK4 GRK5 GRK7 GUCY2C GUCY2D GUCY2F HASPIN INSRR IRAK1 IRAK2 IRAK3 IRAK4 IRS4 ITPKB KDR KIT LIMK2 LRRK2 MAP2K3 MAP2K5 MAP3K1 MAP3K15 MAP3K4 MAP3K6 MARK3 MAST2 MAST4 MERTK MINK1 MLH1 MST1R MTOR MUSK MYLK MYLK4 MYO3A MYO3B NEK10 NEK2 OBSCN PASK PIK3C2A PIK3C2G PIK3R1 PIK3R2 PIK3R3 PIKFYVE PINK1 PIP4K2A PLK4 POMK PRAG1 PRKCA PRKCQ PRKD2 PRKDC PSKH2 PTK2B PXK RB1 RIPK3 ROR2 ROS1 RPS6KA2 RPS6KB2 SCYL3 SLK SNRK SPEG STK10 STK17A STK31 STK36 STYK1 TBCK TEK TEX14 TNK1 TP53RK TRIM33 TTBK2 TTN ULK4 VRK3 WNK1

Column: srep14736-s2.xls-423-kss_id
Caption: Supplementary Table 3
Genes (84): ADCK5 ALK ATM ATR AURKB AXL BLK BRDT BUB1B CDK10 CDK11A CDKL1 CDKL4 CHEK1 CILK1 CIT COQ8B DAPK1 EIF2AK1 EIF2AK3 EIF2AK4 FGFR4 GRK4 GRK5 GUCY2C GUCY2D GUCY2F INSRR IRAK1 IRAK2 IRAK3 IRAK4 KDR KIT LIMK2 LRRK2 MAP2K3 MAP2K5 MAP3K1 MAP3K21 MAP3K4 MAP3K6 MAP3K7 MARK3 MAST2 MAST4 MERTK MINK1 MOK MST1R MTOR MUSK MYLK MYLK4 MYO3A MYO3B NEK10 NEK2 PASK PINK1 PKD2 PLK4 PRKDC PSKH2 PTK2B RIPK3 ROR2 ROS1 RPS6KA1 RPS6KB2 SCYL3 SLK SNRK SPEG STK10 STK17A STYK1 TBCK TEK TEX14 TNK1 TTBK2 ULK4 VRK3

Column: srep14736-s2.xls-463-gene_symbol
Caption: Supplementary Table 3
Genes (109): ACVR1C ALK ALPK1 ALPK2 ANKK1 APC ATM ATR AURKB AXL BRCA2 BRDT BUB1B CAMK1G CAMKK1 CDC42BPA CDK11A CDK11B CHUK CNKSR2 COL1A1 COQ8B CSNK1A1L DAPK1 DDR1 DGKG DSTYK EEF2K EIF2AK3 EIF2AK4 EPHA1 FLT3 FLT4 FRK GRK4 GRK7 GUCY2C GUCY2F IDH1 IKBKE IRAK1 IRAK3 IRS4 ITPKB KDR LMTK2 LYN MAP2K3 MAP3K1 MAP3K14 MAP3K15 MAP3K20 MAP3K4 MARK3 MAST2 MAST4 MERTK MINK1 MST1R MUSK MYLK MYLK3 MYO3A MYO3B NEK10 NEK11 NEK9 NUAK1 NUAK2 OBSCN PAK5 PEAK1 PIK3C2B PIK3CA PIK3R2 PIK3R3 PIKFYVE PKMYT1 PLK4 PRAG1 PRKCA PRKD2 RIOK2 ROCK2 ROS1 RPS6KA2 RPS6KA6 SBK2 SCYL3 STK10 STK17A STK31 STKLD1 STYK1 TAF1 TAOK3 TBCK TEK TEX14 TNK1 TP53 TRIM33 TTN TYK2 ULK1 ULK3 ULK4 VRK2 WNK1

Column: srep14736-s2.xls-463-kss_id
Caption: Supplementary Table 3
Genes (69): ACVR1C ALK ATM ATR AURKB AXL BRDT BUB1B CDK11A COQ8B DAPK1 DDR1 EIF2AK3 EIF2AK4 FLT3 FLT4 FRK GRK4 GUCY2C GUCY2F IRAK1 IRAK3 KDR LMTK2 LYN MAP2K3 MAP3K1 MAP3K20 MAP3K4 MAP3K7 MARK3 MAST2 MAST4 MERTK MINK1 MOK MST1R MUSK MYLK MYLK3 MYO3A MYO3B MYT1 NEK10 NEK11 NEK9 PAK5 PKD2 PLK4 RIOK2 ROCK2 ROS1 RPS6KA1 RPS6KA6 SCYL3 STK10 STK17A STKLD1 STYK1 TAF1 TBCK TEK TEX14 TNK1 TYK2 ULK1 ULK3 ULK4 VRK2

Column: srep14736-s2.xls-503-gene_symbol
Caption: Supplementary Table 3
Genes (114): ABL2 ALK ALPK1 ALPK2 ALPK3 ANKK1 APC ATM ATR AURKA AXL BRCA1 BRCA2 BRD2 BRDT BUB1B CAMK1G CCND3 CDC42BPA CDC42BPG CDK11A CDK11B COQ8B CSNK1A1L DAPK1 DGKG DSTYK EEF2K EIF2AK3 EIF2AK4 EPHA1 EPHA10 EPHA3 ERN2 FGFR4 FLT3 FLT4 FRK GRK4 GRK7 GUCY2C GUCY2F HUNK IKBKE IRAK1 IRAK2 IRAK3 IRAK4 IRS4 ITPKB KDR LIMK2 LMTK2 LRRK2 MAP2K3 MAP3K1 MAP3K15 MAP3K20 MAP3K4 MARK3 MAST2 MAST4 MERTK MST1R MUSK MYLK MYLK3 MYO3A MYO3B NEK1 NEK10 NEK9 NRK NUAK1 NUAK2 OBSCN PAK5 PIK3C2G PIK3R2 PIK3R3 PIKFYVE PINK1 PLK4 PRAG1 PRKACG PRKCA PRKD1 PRKD2 PTK2B RNASEL ROCK2 ROR1 ROR2 RPS6KA2 SNRK SRPK1 STK17A STK17B STK31 STK32B STYK1 TAOK3 TBCK TEK TEX14 TNK1 TP53 TRIM33 TRRAP TTN ULK1 ULK3 ULK4 WNK1

Column: srep14736-s2.xls-503-kss_id
Caption: Supplementary Table 3
Genes (72): ALK ATM ATR AXL BRD2 BRDT BUB1B CDC42BPG CDK11A COQ8B DAPK1 EIF2AK3 EIF2AK4 FGFR4 FLT3 FLT4 FRK GRK4 GUCY2C GUCY2F HUNK IRAK1 IRAK2 IRAK3 IRAK4 KDR LIMK2 LMTK2 LRRK2 MAP2K3 MAP3K1 MAP3K20 MAP3K4 MAP3K7 MARK3 MAST2 MAST4 MERTK MST1R MUSK MYLK MYLK3 MYO3A MYO3B NEK1 NEK10 NEK9 PAK5 PINK1 PKD1 PKD2 PLK4 PRKACG PTK2B ROCK2 ROR1 ROR2 RPS6KA1 SNRK SRPK1 STK17A STK17B STK32B STYK1 TBCK TEK TEX14 TNK1 TRRAP ULK1 ULK3 ULK4

Column: srep14736-s2.xls-524-gene_symbol
Caption: Supplementary Table 3
Genes (116): ALK ALPK1 ALPK2 ANKK1 APC ATM ATR AURKA AXL BMPR1A BRCA1 BRCA2 BRDT CAMKK2 CCND3 CDC42BPA CDK11A CDK11B COL1A1 COQ8B DAPK1 DSTYK DYRK4 EEF2K EIF2AK3 EPHA1 EPHA10 EPHB3 ERBB2 FGFR4 GRK4 GRK5 GSK3A GUCY2C GUCY2F HASPIN HAUS3 IRAK2 IRAK3 IRAK4 IRS4 ITPKB LIMK2 LMTK2 LRRK1 LRRK2 LTK MAP2K3 MAP3K1 MAP3K15 MAP3K19 MAP3K4 MAP3K6 MAP4K5 MAPK4 MARK3 MAST2 MAST4 MERTK MINK1 MST1R MYC MYLK MYLK3 MYO3A MYO3B NEK10 NEK11 NEK4 NEK9 NFKBIA NRK OBSCN OXSR1 PAK5 PASK PDGFRA PIK3C2B PIK3C2G PIK3R1 PIK3R3 PIKFYVE PKN3 PLK4 PRAG1 PRKAA2 PRKACG PRKCA PRKD2 RIPK4 ROCK2 ROR2 RPS6KA2 SCYL3 STK17A STK31 STK36 STK4 STYK1 TAF1 TAOK3 TBCK TEK TESK2 TNK1 TP53 TRIB3 TRIM33 TSSK2 TTN TYK2 ULK1 ULK3 ULK4 VRK2 WNK1

Column: srep14736-s2.xls-524-kss_id
Caption: Supplementary Table 3
Genes (74): ALK ATM ATR AXL BMPR1A BRDT CDK11A COQ8B DAPK1 DYRK4 EIF2AK3 FGFR4 GRK4 GRK5 GSK3A GUCY2C GUCY2F IRAK2 IRAK3 IRAK4 LIMK2 LMTK2 LRRK1 LRRK2 LTK MAP2K3 MAP3K1 MAP3K21 MAP3K4 MAP3K6 MAP3K7 MAP3K8 MAP4K5 MARK3 MAST2 MAST4 MERTK MINK1 MST1 MST1R MYLK MYLK3 MYO3A MYO3B NEK10 NEK11 NEK4 NEK9 OSR1 PAK5 PASK PKD2 PKN3 PLK4 PRKAA2 PRKACG RIPK4 ROCK2 ROR2 RPS6KA1 SCYL3 STK17A STYK1 TAF1 TBCK TEK TESK2 TNK1 TSSK2 TYK2 ULK1 ULK3 ULK4 VRK2

Column: srep14736-s2.xls-570-gene_symbol
Caption: Supplementary Table 3
Genes (116): ACVR1C ALK ALPK1 ALPK2 ALPK3 APC ATM ATR AURKB AXL BMP2K BRCA1 BRCA2 BRDT CAMK1G CDC42BPA CDC6 CDK11A CDK11B CDKL1 CHUK CILK1 COL1A1 DGKG DSTYK EEF2K EIF2AK3 EIF2AK4 EPHA1 EPHA10 EPHA3 EPHB6 ERBB3 FASTK FGFR3 FGFR4 FLT3 FLT4 GRK4 GRK5 GRK6 GUCY2C GUCY2D GUCY2F HIPK4 IP6K3 IRAK1 IRAK2 ITPKB LRRK2 MAP2K3 MAP3K1 MAP3K14 MAP3K15 MAP3K19 MAP3K20 MAP3K4 MARK3 MAST2 MAST3 MAST4 MERTK MST1R MYLK MYLK3 MYO3A MYO3B NEK11 NRK OBSCN OXSR1 PASK PEAK1 PIK3C2G PIK3R1 PIK3R2 PIK3R3 PIKFYVE PLK4 PRAG1 PRKCA PRKCQ PRKD2 PSKH2 PTK2B RIOK2 RIPK2 RIPK4 ROCK2 ROR2 RPS6KA2 RPS6KA6 RPS6KC1 SBK2 SCYL3 SLK SPEG SRMS STK17A STK31 STK36 STYK1 TAF1 TAOK3 TBCK TEK TP53 TRIM33 TRIO TTN ULK1 ULK2 ULK4 VRK3 WEE1 WNK1

Column: srep14736-s2.xls-570-kss_id
Caption: Supplementary Table 3
Genes (72): ACVR1C ALK ATM ATR AURKB AXL BMP2K BRDT CDK11A CDKL1 CILK1 EIF2AK3 EIF2AK4 FASTK FGFR3 FGFR4 FLT3 FLT4 GRK4 GRK5 GRK6 GUCY2C GUCY2D GUCY2F IRAK1 IRAK2 LRRK2 MAP2K3 MAP3K1 MAP3K20 MAP3K4 MAP3K7 MAP3K8 MARK3 MAST2 MAST3 MAST4 MERTK MOK MST1R MYLK MYLK3 MYO3A MYO3B NEK11 OSR1 PASK PKD2 PLK4 PSKH2 PTK2B RIOK2 RIPK2 RIPK4 ROCK2 ROR2 RPS6KA1 RPS6KA6 RPS6KC1 SCYL3 SLK SPEG SRM STK17A STYK1 TAF1 TBCK TEK ULK1 ULK2 ULK4 VRK3

Column: srep14736-s2.xls-578-gene_symbol
Caption: Supplementary Table 3
Genes (110): ADCK5 ALK ALPK1 ALPK2 APC ATM ATR AURKA AXL BRCA1 BRCA2 BRDT BUB1B CAMK1G CCND3 CDC42BPA CDK10 CDK11A CDK11B CDKN2A CHEK1 CHUK COL1A1 COQ8B CSNK1A1L DGKG DSTYK EEF2K EIF2AK3 EPHA1 EPHA2 ERBB3 ERN2 FGFR2 FGFR4 FLT3 FLT4 GRK4 GRK5 GUCY2C GUCY2D GUCY2F HASPIN IRAK1 IRAK2 IRS4 ITPKB KDR LRRK2 MAP2K3 MAP2K4 MAP3K1 MAP3K14 MAP3K4 MAPK15 MARK3 MAST4 MERTK MINK1 MST1R MYLK MYO3A MYO3B NEK11 NEK2 NRK NTRK1 OBSCN OXSR1 PAK6 PASK PBK PEAK1 PIK3CA PIK3R3 PIKFYVE PIP4K2A PLK4 PRKCA PRKCQ PRKD2 PSKH2 PTK2B PTK7 RIOK2 RNASEL ROR2 RPS6KA2 SCYL3 SLK SRMS STK17A STK32B STK36 STK40 STRADA STYK1 TAOK3 TBCK TEK TEX14 TRIM33 TRIO TRPM6 TTBK2 TTN ULK1 ULK4 WNK1 WNK2

Column: srep14736-s2.xls-578-kss_id
Caption: Supplementary Table 3
Genes (66): ADCK5 ALK ATM ATR AXL BRDT BUB1B CDK10 CDK11A CHEK1 COQ8B EIF2AK3 FGFR2 FGFR4 FLT3 FLT4 GRK4 GRK5 GUCY2C GUCY2D GUCY2F IRAK1 IRAK2 KDR LRRK2 MAP2K3 MAP2K4 MAP3K1 MAP3K4 MARK3 MAST4 MERTK MINK1 MOK MST1R MYLK MYO3A MYO3B NEK11 NEK2 NTRK1 OSR1 PAK6 PASK PBK PKD2 PLK4 PSKH2 PTK2B PTK7 RIOK2 ROR2 RPS6KA1 SCYL3 SLK SRM STK17A STK32B STK40 STYK1 TBCK TEK TEX14 TTBK2 ULK1 ULK4

Column: srep14736-s2.xls-658-gene_symbol
Caption: Supplementary Table 3
Genes (118): ACVRL1 ALK ALPK1 ALPK2 ALPK3 ANKK1 APC ATM ATR AURKA AURKB AXL BMP2K BRCA2 BRDT BUB1B CAMKK2 CCND3 CDC42BPA CDC42BPG CDK11A CDK11B CDKL1 CHD3 COL1A1 COQ8B CSF1R CSNK1A1L DAPK1 DGKG DMPK DSTYK EEF2K EIF2AK3 EIF2AK4 EPHA1 ERBB2 FGFR1 FGFR4 FLT3 FRK GRK4 GUCY2C GUCY2F HASPIN IDH1 IRAK2 IRAK3 IRS4 ITPKB KIT LCK LMTK2 LRRK2 MAP2K3 MAP3K1 MAP3K14 MAP3K15 MAP3K20 MAP3K4 MAP3K5 MAP3K6 MAPK15 MARK3 MAST3 MINK1 MST1R MYLK MYLK3 MYO3A MYO3B NEK10 NEK4 NEK9 OBSCN PASK PDK4 PIK3C2B PIK3C2G PIK3R1 PIK3R2 PIK3R3 PIK3R4 PIKFYVE PLK4 PRKCA PRKCQ PRKD2 PSKH1 PTK7 PXK RIOK2 ROR1 ROR2 ROS1 RPS6KA2 RPS6KB1 RPS6KL1 SCYL3 SIK3 SLK SMG1 STK17A STK36 STK4 STKLD1 STYK1 TAF1 TAOK3 TBCK TEK TRIM33 TTN TYK2 TYRO3 ULK4 VRK2 WNK1

Column: srep14736-s2.xls-658-kss_id
Caption: Supplementary Table 3
Genes (74): ALK ATM ATR AURKB AXL BMP2K BRDT BUB1B CDC42BPG CDK11A CDKL1 COQ8B CSF1R DAPK1 EIF2AK3 EIF2AK4 FGFR1 FGFR4 FLT3 FRK GRK4 GUCY2C GUCY2F IRAK2 IRAK3 KIT LCK LMTK2 LRRK2 MAP2K3 MAP3K1 MAP3K20 MAP3K4 MAP3K5 MAP3K6 MAP3K7 MARK3 MAST3 MINK1 MST1 MST1R MYLK MYLK3 MYO3A MYO3B NEK10 NEK4 NEK9 PASK PIK3R4 PKD2 PLK4 PSKH1 PTK7 RIOK2 ROR1 ROR2 ROS1 RPS6KA1 RPS6KL1 SCYL3 SIK3 SLK SMG1 STK17A STKLD1 STYK1 TAF1 TBCK TEK TYK2 TYRO3 ULK4 VRK2

Column: srep14736-s2.xls-729-gene_symbol
Caption: Supplementary Table 3
Genes (110): ADCK5 ALK ALPK1 ALPK2 ALPK3 ANKK1 APC ATM ATR AURKA AURKB AXL BRCA2 BRDT BUB1B CAMK1G CAMKK1 CCND3 CDC42BPA CDK11A CDK11B CDK7 CDKL1 CHUK COL1A1 COQ8B CSNK1A1L DAPK1 DGKG EEF2K EIF2AK3 EIF2AK4 EPHA1 EPHA10 ERN2 FGFR4 GRK4 GUCY2C GUCY2F IRAK1 IRAK3 IRS4 ITPKB KALRN LMTK2 LRRK2 MAP2K3 MAP3K1 MAP3K14 MAP3K15 MAP3K20 MAP3K4 MAPK4 MARK1 MARK3 MAST2 MAST4 MASTL MERTK MINK1 MLH1 MST1R MYLK MYLK4 MYO3A MYO3B NEK11 NEK5 NRK NUAK1 OBSCN PASK PEAK1 PIK3C2G PIK3R3 PIKFYVE PIP4K2A PLK1 PLK4 PRKACG PRKCA PRKCQ PRKD2 RIPK4 RNASEL ROCK2 ROR2 ROS1 RPS6KA2 SPEG STK17A STK31 STK40 STKLD1 STYK1 TBCK TEK TESK2 TEX14 TNK1 TP53 TP53RK TRIM33 TRPM6 TTN TYRO3 ULK1 ULK3 ULK4 WNK1

Column: srep14736-s2.xls-729-kss_id
Caption: Supplementary Table 3
Genes (67): ADCK5 ALK ATM ATR AURKB AXL BRDT BUB1B CDK11A CDK7 CDKL1 COQ8B DAPK1 EIF2AK3 EIF2AK4 FGFR4 GRK4 GUCY2C GUCY2F IRAK1 IRAK3 LMTK2 LRRK2 MAP2K3 MAP3K1 MAP3K20 MAP3K21 MAP3K4 MAP3K7 MARK1 MARK3 MAST2 MAST4 MASTL MERTK MINK1 MST1R MYLK MYLK4 MYO3A MYO3B NEK11 NEK5 PASK PKD2 PLK1 PLK4 PRKACG RIPK4 ROCK2 ROR2 ROS1 RPS6KA1 SPEG STK17A STK40 STKLD1 STYK1 TBCK TEK TESK2 TEX14 TNK1 TYRO3 ULK1 ULK3 ULK4

Column: srep14736-s2.xls-735-gene_symbol
Caption: Supplementary Table 3
Genes (96): ADCK5 ALK ALPK1 ALPK2 ANKK1 APC ATM ATR AURKA AXL BMP2K BMPR1A BRCA2 BRDT CDK11A CDK11B CDK7 CDKL1 CHUK COL1A1 COQ8B DAPK1 DDR1 DGKG DSTYK EEF2K EIF2AK3 EIF2AK4 FGFR4 FLT3 FRK GUCY2C GUCY2F HASPIN IKBKE IRAK2 IRAK3 IRAK4 ITPKB KDR LMTK2 LRRK2 MAP2K3 MAP3K1 MAP3K14 MAP3K15 MAP3K19 MAP3K20 MAP3K4 MAP3K6 MARK3 MAST2 MERTK MST1R MYLK MYLK3 MYO3A MYO3B NEK4 NEK9 OBSCN PIK3C2B PIK3C2G PIK3R2 PIKFYVE PKN3 PLK4 PRKCA PRKCB PRKD2 PTK2B RIOK2 RIPK4 ROR2 RPS6KA2 RPS6KA6 SCYL3 SPEG STK31 STK36 STK4 TAF1L TAOK3 TBCK TEK TEX14 TNK1 TRIM33 TRPM7 TSSK2 TTN ULK1 ULK3 ULK4 VRK2 WNK1

Column: srep14736-s2.xls-735-kss_id
Caption: Supplementary Table 3
Genes (66): ADCK5 ALK ATM ATR AXL BMP2K BMPR1A BRDT CDK11A CDK7 CDKL1 COQ8B DAPK1 DDR1 EIF2AK3 EIF2AK4 FGFR4 FLT3 FRK GUCY2C GUCY2F IRAK2 IRAK3 IRAK4 KDR LMTK2 LRRK2 MAP2K3 MAP3K1 MAP3K20 MAP3K4 MAP3K6 MAP3K7 MAP3K8 MARK3 MAST2 MERTK MST1 MST1R MYLK MYLK3 MYO3A MYO3B NEK4 NEK9 PKD2 PKN3 PLK4 PTK2B RIOK2 RIPK4 ROR2 RPS6KA1 RPS6KA6 SCYL3 SPEG TAF1L TBCK TEK TEX14 TNK1 TSSK2 ULK1 ULK3 ULK4 VRK2

Column: srep14736-s2.xls-805-gene_symbol
Caption: Supplementary Table 3
Genes (110): ADCK1 ADCK5 ALK ALPK1 ALPK2 ANKK1 APC ATM AURKA AURKB AXL BRCA1 BRCA2 BRDT CAMKK1 CAMKK2 CDC42BPA CDK11A CDK11B CDKL1 COQ8B CSNK1A1L DAPK1 DDR1 DSTYK EEF2K EIF2AK3 EIF2AK4 EPHA1 EPHA10 ERBB2 FLT3 FLT4 GRK4 GUCY2C GUCY2F HASPIN IRAK1 IRAK2 IRAK3 ITPKB JAK3 LATS1 LMTK2 LRRK2 MAP2K3 MAP3K1 MAP3K14 MAP3K15 MAP3K4 MAP3K6 MAPK4 MARK3 MAST2 MAST4 MERTK MINK1 MLH1 MOS MST1R MYLK MYLK3 MYO3A MYO3B NEK1 NEK11 NEK2 OBSCN PAK5 PBK PEAK1 PIK3C2A PIK3R2 PIK3R3 PIKFYVE PINK1 PLK4 PRAG1 PRKCA PRKCE PRKD2 ROCK2 ROR1 ROR2 ROS1 RPS6KA2 RPS6KL1 SBK2 SCYL3 SLK STK3 STK31 STK36 STKLD1 TAF1L TAOK3 TBCK TEK TESK2 TEX14 TNK1 TP53 TP53RK TRIM33 TRIO TTN ULK1 ULK3 ULK4 WNK1

Column: srep14736-s2.xls-805-kss_id
Caption: Supplementary Table 3
Genes (70): ADCK1 ADCK5 ALK ATM AURKB AXL BRDT CDK11A CDKL1 COQ8B DAPK1 DDR1 EIF2AK3 EIF2AK4 FLT3 FLT4 GRK4 GUCY2C GUCY2F IRAK1 IRAK2 IRAK3 JAK3 LATS1 LMTK2 LRRK2 MAP2K3 MAP3K1 MAP3K21 MAP3K4 MAP3K6 MAP3K7 MARK3 MAST2 MAST4 MERTK MINK1 MOS MST1R MYLK MYLK3 MYO3A MYO3B NEK1 NEK11 NEK2 PAK5 PBK PINK1 PKD2 PLK4 ROCK2 ROR1 ROR2 ROS1 RPS6KA1 RPS6KL1 SCYL3 SLK STK3 STKLD1 TAF1L TBCK TEK TESK2 TEX14 TNK1 ULK1 ULK3 ULK4
